Paper: PMC13558662
Source: Rummagene, which extracts columns of genes from supplementary tables. Genes are given as human symbols even where the study used another organism, and not in the table's order.

Column: ACEL-25-e70706-s004.xlsx-supplementary_table_2-Unnamed_0
Genes (62): ARL6IP1, CARD16, CCL20, CCL3, CCL3L3, CCL4, CCL4L2, CD160, CDCA4, CDKN1A, CDKN2A, CMC1, CRTAM, CSMD2, DDX17, EGR2, FCRL6, GADD45B, GYG1, GZMB, GZMH, HLA-DQB1, HLA-DRB1, HOPX, IFITM1, IFNG, IL4, ITM2A, KLRB1, KLRG1, LGALS1, LMNB1, MIF, MRPL54, MT-ATP6, MT-CO1, MT-CO2, MT-CO3, MT-CYB, MT-ND1, MT-ND3, MT-ND4, MT-ND4L, MT-ND5, MT-ND6, NCR3LG1, NFKBIA, NFKBID, NICOL1, NUTF2, RGCC, S1PR5, SQOR, SRGN, TBCA, TNF, TNFSF9, TUBB, XCL1, XCL2, ZFP36, ZFP36L1
